Paper: PMC8020982 (part 3 of 7)
Gene lists read by software from the paper's tables and supplementary files (Rummagene). Names were converted to human gene symbols, whatever the organism studied; row order is not kept.

Column: media-5.xlsx-bal_Neutrophils-Unnamed_0
Genes (1469): ABCA1, ABCG1, ABHD5, ACAP2, ACBD5, ACER3, ACO1, ACOT2, ACOT7, ACOT9, ACP5, ACSL1, ACSL3, ACTB, ACTG1, ACTN4, ACTR2, ADA2, ADAMTSL4, ADAR, ADGRE5, ADH5, ADISSP, ADM, ADRM1, ADTRP, AGPAT2, AGRP, AIF1, AK2, AKAP9, AKIP1, AKIRIN2, AKR1A1, AKR1B1, ALAS1, ALDH1A1, ALDH2, ALDOA, ALKBH7, ALOX5, ALOX5AP, ANAPC11, ANAPC16, ANKRD13D, ANKRD22, ANP32A, ANP32B, ANXA2, ANXA2R, ANXA5, AP2B1, AP2M1, AP2S1, APBB1IP, APC, APEX1, APIP, APLP2, APOBEC3A, APOBEC3G, APOC1, APOC2, APOE, APOL1, APOL6, AQP9, ARHGAP18, ARHGAP24, ARHGAP30, ARHGAP6, ARHGDIB, ARID4B, ARID5A, ARL2, ARL5B, ARL6IP1, ARL6IP4, ARL6IP5, ARL8B, ARLN, ARPC1B, ARPC2, ARPC3, ARPC4, ASAH1, ASCL2, ATF3, ATF5, ATG3, ATOX1, ATP1B1, ATP1B3, ATP5F1A, ATP5F1B, ATP5F1D, ATP5IF1, ATP5MC1, ATP5MC2, ATP5MC3, ATP5ME, ATP5MF, ATP5MG, ATP5MJ, ATP5MK, ATP5PD, ATP5PF, ATP5PO, ATP6AP2, ATP6V0C, ATP6V0D1, ATP6V0E1, ATP6V1B2, ATP6V1C1, ATP6V1E1, ATP6V1G1, ATRAID, AVPI1, AXL, B4GALT5, BACH1, BANF1, BASP1, BAX, BAZ1A, BAZ2B, BBLN, BCAP31, BCL2A1, BCL3, BCL6, BDH2, BEX3, BEX4, BFAR, BHLHE40, BHLHE41, BLOC1S1, BLOC1S2, BLVRA, BNIP3L, BRD4, BRD7, BRI3, BSG, BTF3, BTG1, BTG2, BTG3, BUD23, BUD31, BZW1, C11orf58, C18orf32, C19orf53, C1QA, C1QB, C1QBP, C1QC, C1orf162, C3AR1, CALHM6, CALM1, CALM2, CALM3, CAMTA1, CANX, CAPG, CARD16, CARD8, CASP1, CASP4, CASP5, CAT, CBX3, CCDC124, CCDC25, CCDC85B, CCDC88A, CCL18, CCL2, CCL23, CCL3, CCL3L1, CCL4, CCL4L2, CCL5, CCL7, CCL8, CCND3, CCNI, CCNL1, CCP110, CCPG1, CCR1, CCRL2, CCT8, CD14, CD151, CD163, CD164, CD274, CD300E, CD300LF, CD302, CD37, CD46, CD48, CD52, CD53, CD55, CD59, CD63, CD68, CD69, CD74, CD81, CD82, CD83, CD8A, CD9, CD99, CDC37, CDC42, CDC42EP3, CDKN1A, CEACAM1, CEBPB, CEBPD, CELF2, CENPX, CEP63, CES1, CFD, CFL1, CFLAR, CHCHD10, CHD1, CHD2, CHLSN, CHMP3, CHMP4A, CHMP4B, CHP1, CHURC1, CIAO2A, CIB1, CIRBP, CIRSR, CISD2, CISH, CITED2, CKAP4, CKLF, CLDN7, CLEC12A, CLEC2B, CLEC4A, CLEC4E, CLIC1, CLINT1, CLNS1A, CMC2, CMPK2, CMTM2, CMTM6, CMTM7, CNBP, CNIH4, COMMD6, COMT, COPE, COPS5, COPS7A, COPS9, COQ2, CORO1A, COX14, COX4I1, COX5B, COX6A1, COX6B1, COX6C, COX7A2, COX7A2L, COX7B, COX7C, COXFA4, COXFA4L3, CPE, CPVL, CREBBP, CREM, CRIP1, CRTAM, CRTAP, CRYBG1, CRYL1, CSF1, CSF2RB, CSF3R, CSNK2B, CSRNP1, CST3, CSTA, CSTB, CTNNB1, CTSB, CTSC, CTSD, CTSH, CTSL, CTSS, CTSZ, CUTA, CWC15, CXCL1, CXCL10, CXCL11, CXCL16, CXCL2, CXCL8, CXCR2, CXCR4, CYB5A, CYB5R3, CYBA, CYCS, CYP27A1, CYRIB, CYSLTR1, CYSTM1, CYTH1, CYTIP, DAB2, DAPP1, DARS1, DAZAP2, DBI, DBNDD2, DCTN3, DDAH2, DDIT3, DDX18, DDX24, DDX3X, DDX60, DDX60L, DECR1, DEDD2, DEFB1, DEK, DEMA1, DHX58, DIAPH1, DMAC1, DMXL2, DNAJB1, DNAJC19, DNAJC25-GNG10, DNAJC8, DNASE2, DOK2, DPYSL2, DRAM2, DST, DSTN, DTX3L, DUSP1, DUSP5, DUSP6, DYNC1I2, DYNLL1, DYNLT1, EBAG9, ECH1, ECHDC1, EDF1, EEA1, EEF1A1, EEF1B2, EEF1G, EFHD2, EGR1, EIF1, EIF1B, EIF2AK2, EIF2S2, EIF3E, EIF3H, EIF3K, EIF3L, EIF4A2, EIF4EBP1, EIF5B, EIF6, ELF1, ELOB, EMC4, EMP1, EMP3, ENDOD1, ENG, ENO1, ENY2, EPB41, EPN1, EPSTI1, ERBIN, ERH, ERP29, ESD, ESRRA, ETHE1, ETV6, EVI2B, EVL, EZR, FABP4, FABP5, FAM162A, FAM174C, FAM177A1, FAM89A, FAU, FBP1, FBXL15, FCER1G, FCGR2A, FCGR3A, FCGR3B, FCGRT, FCN1, FERMT3, FES, FFAR2, FFAR4, FGL2, FGR, FIS1, FKBP1A, FKBP2, FLOT1, FMNL1, FN1, FNDC3B, FNIP2, FOLR3, FOS, FOSB, FOSL2, FPR1, FPR2, FPR3, FTH1, FTL, FUOM, FYB1, G0S2, GAA, GABARAP, GABARAPL2, GADD45B, GADD45GIP1, GALM, GAPDH, GBP1, GBP2, GBP4, GBP5, GCA, GCH1, GCHFR, GDE1, GDI2, GIMAP2, GIMAP4, GK, GLDN, GLRX, GLUL, GMFG, GNA13, GNB1, GNB2, GNG5, GNPTG, GOLGA4, GPBP1, GPD1, GPNMB, GPRIN3, GPSM3, GPX4, GRAMD1A, GRAMD1B, GRINA, GRN, GSN, GSTK1, GSTO1, GSTP1, GTF2B, GTF2H5, GYPC, H1-10, H2AC19, H2AC6, H2AZ1, H3-3A, H3-3B, HACD4, HADHB, HAMP, HAVCR2, HCAR2, HCAR3, HCK, HCST, HDDC2, HEBP1, HELZ2, HERC5, HES4, HEXA, HEXB, HIF1A, HIGD1A, HIGD2A, HINT1, HK3, HLA-A, HLA-B, HLA-C, HLA-DMA, HLA-DMB, HLA-DPA1, HLA-DPB1, HLA-DQA1, HLA-DQA2, HLA-DQB1, HLA-DRA, HLA-DRB1, HLA-DRB5, HLA-E, HLA-F, HM13, HMGA1, HMGB1, HMGCL, HMGN2, HMGN3, HMOX1, HMOX2, HNMT, HNRNPA1, HNRNPA2B1, HNRNPA3, HNRNPDL, HNRNPH1, HNRNPK, HNRNPLL, HNRNPR, HP, HP1BP3, HPS5, HPSE, HSD17B11, HSH2D, HSP90AA1, HSPA1A, HSPA1B, HSPA4, HSPA5, HSPA8, HSPB1, HVCN1, IAH1, ICAM1, ICAM2, IDO1, IER2, IER3, IER3IP1, IFI16, IFI27, IFI27L2, IFI30, IFI35, IFI44, IFI44L, IFI6, IFIH1, IFIT1, IFIT2, IFIT3, IFIT5, IFITM1, IFITM2, IFITM3, IFNAR1, IFNGR2, IGF1, IGF2R, IGFBP2, IGSF6, IK, IL10RA, IL18, IL1B, IL1R2, IL1RN, IL2RG, IL32, IL6, IMP3, INHBA, IQGAP1, IQSEC1, IRAK2, IRF1, IRF2, IRF7, ISCU, ISG15, ISG20, IST1, ITGAX, ITM2B, ITSN2, IVNS1ABP, JAK1, JAML, JPT1, JUN, JUNB, JUND, KAT8, KATNBL1, KCNMA1, KDELR1, KDM6B, KGD4, KLF10, KLF2, KLF4, KLF6, KMO, KMT2E, KPNA5, KPNB1, KRTCAP2, KTN1, KYNU, LACTB, LACTB2, LAMP1, LAMP3, LAMTOR1, LAMTOR2, LAMTOR4, LAMTOR5, LAP3, LAPTM4A, LAPTM5, LARP7, LAT2, LCP1, LCP2, LDHB, LEPROT, LEPROTL1, LGALS1, LGALS2, LGALS3, LGALS3BP, LGALS9, LGMN, LHFPL2, LILRA5, LILRB2, LILRB3, LIMA1, LIMK2, LIMS1, LIPA, LITAF, LMNA, LMNB1, LMO4, LNPEP, LPCAT1, LPL, LPXN, LRP1, LRPAP1, LRRFIP1, LRRK2, LSM10, LSM3, LSM4, LSM6, LSM7, LSM8, LSP1, LST1, LTA4H, LTAP1, LY6E, LY86, LYAR, LYN, LYSMD2, LYZ, MAFB, MAFF, MAFK, MAGOH, MAP1LC3B, MAP4K4, MARCHF1, MARCKS, MARCO, MAZ, MBOAT7, MBP, MCEMP1, MCL1, MCM5, MCOLN1, MCRS1, MCTS1, MCUB, MDH1, MDK, MEA1, MESD, METTL5, MGAT1, MGMT, MGST2, MGST3, MIA2, MICOS10, MICOS13, MIER1, MINK1, MIS18BP1, MME, MNDA, MOB1A, MORF4L1, MOV10, MPC2, MPHOSPH6, MPP1, MPV17, MRC1, MRPL11, MRPL18, MRPL20, MRPL23, MRPL27, MRPL33, MRPL34, MRPL43, MRPL57, MRPS16, MRPS18B, MRPS18C, MRPS21, MS4A4A, MS4A6A, MS4A7, MSR1, MSRB1, MT-ATP6, MT-ATP8, MT-CO1, MT-CO2, MT-CO3, MT-CYB, MT-ND2, MT-ND3, MT-ND4, MT-ND4L, MT-ND6, MT1F, MT1X, MT2A, MTDH, MTIF3, MTPN, MVB12A, MX1, MX2, MXD1, MYD88, MYDGF, MYH9, MYL12A, MYL12B, MYL6, MYOF, MZT2B, N4BP1, N4BP2L2, NAA20, NAA38, NABP1, NACA, NADK, NAMPT, NANS, NAP1L1, NAPA, NBDY, NBN, NCEH1, NCF1, NCF2, NCK1, NCKAP1L, NCOA7, NCOR1, NDUFA1, NDUFA11, NDUFA12, NDUFA13, NDUFA2, NDUFA3, NDUFA6, NDUFA7, NDUFB1, NDUFB10, NDUFB2, NDUFB4, NDUFB5, NDUFB7, NDUFB8, NDUFB9, NDUFC1, NDUFC2, NDUFS2, NDUFS3, NDUFS5, NDUFS8, NDUFV2, NEDD8, NENF, NEXN, NFE2L2, NFKBIA, NFKBIZ, NHLRC3, NHP2, NINJ1, NLRC5, NME2, NME3, NMI, NMT1, NOP10, NOP53, NPC2, NPM1, NR1H2, NR3C1, NRBF2, NRIP1, NT5C3A, NUB1, NUCB1, NUCKS1, NUDC, NUDT22, NUP214, NUPR1, OAS1, OAS2, OAS3, OASL, OAZ1, OCIAD1, OGFR, OLR1, OPTN, ORMDL1, ORMDL2, OSER1, OSM, OST4, OXA1L, PA2G4, PABPC1, PAG1, PAIP2, PAK1IP1, PAPSS1, PARK7, PARP10, PARP12, PARP14, PARP9, PARVG, PATL1, PAXX, PCBP1, PCBP2, PCMT1, PCOLCE2, PDCD6IP, PDE3B, PDE4B, PDE4DIP, PDLIM1, PDLIM2, PEBP1, PECAM1, PET100, PFDN1, PFDN2, PFDN5, PGAM1, PGD, PGK1, PGLS, PGS1, PHACTR1, PHB1, PHF11, PHLDA2, PHLDA3, PHPT1, PI3, PIK3AP1, PILRA, PIM1, PIM3, PLAAT3, PLAAT4, PLAC8, PLAU, PLAUR, PLBD1, PLD3, PLEK, PLEKHB2, PLIN2, PLK3, PLP2, PLPP3, PLSCR1, PLXDC2, PMAIP1, PML, PNPLA6, PNRC1, PNRC2, POLD4, POLR1D, POLR2A, POLR2E, POLR2F, POLR2G, POLR2K, POLR2L, POR, PPARG, PPDPF, PPIA, PPIB, PPIC, PPIF, PPM1K, PPP1CB, PPP1R15A, PPP1R18, PPP4C, PPP4R3B, PPT1, PRDX1, PRDX3, PRDX5, PREX1, PRMT2, PRPF38B, PRR13, PRSS21, PSAP, PSENEN, PSMA2, PSMA5, PSMA6, PSMA7, PSMB1, PSMB10, PSMB3, PSMB6, PSMB9, PSMD7, PSME2, PSME4, PSMG2, PSTPIP2, PTMA, PTMS, PTPMT1, PTPRC, PTPRE, PTTG1IP, PYCARD, PYGL, PYM1, PYURF, QSOX1, RAB10, RAB11A, RAB11FIP1, RAB13, RAB14, RAB1A, RAB20, RAB24, RAB8A, RAB8B, RABGAP1L, RABGGTA, RABGGTB, RAC2, RACK1, RAD23A, RALGDS, RANBP1, RAP1B, RASSF4, RBBP6, RBCK1, RBIS, RBM3, RBM47, RBMS1, RBMX, RBP4, RBX1, REEP5, RELB, RESF1, RETN, REX1BD, RGL1, RGS1, RGS2, RHBDD2, RHOA, RHOB, RHOH, RIF1, RIGI, RILPL2, RIPK1, RIPK2, RNASE1, RNASEK, RNASET2, RNF13, RNF130, RNF144B, RNF149, RNF181, RNF19B, RNF213, RNH1, RORA, RPL10, RPL10A, RPL11, RPL12, RPL13, RPL13A, RPL14, RPL15, RPL17, RPL18, RPL18A, RPL19, RPL21, RPL22, RPL22L1, RPL23, RPL23A, RPL24, RPL26, RPL27, RPL27A, RPL28, RPL29, RPL3, RPL30, RPL31, RPL32, RPL34, RPL35, RPL35A, RPL36, RPL36A, RPL36AL, RPL37, RPL37A, RPL38, RPL39, RPL4, RPL41, RPL5, RPL6, RPL7, RPL7A, RPL8, RPL9, RPLP0, RPLP1, RPLP2, RPP21, RPRD1A, RPS10, RPS11, RPS12, RPS13, RPS14, RPS15, RPS15A, RPS16, RPS17, RPS18, RPS19, RPS19BP1, RPS2, RPS20, RPS21, RPS23, RPS24, RPS25, RPS27, RPS27A, RPS27L, RPS28, RPS29, RPS3, RPS3A, RPS4X, RPS4Y1, RPS5, RPS6, RPS7, RPS8, RPS9, RPSA, RRAGC, RSAD2, RSBN1L, RSL1D1, RSL24D1, RTN3, RTN4, RTP4, RTRAF, RUNX3, RWDD1, S100A10, S100A12, S100A13, S100A4, S100A6, S100A8, S100A9, S100P, SAMD9, SAMD9L, SAMSN1, SARAF, SAT1, SCAF11, SCAMP2, SCAMP3, SCD, SCIMP, SCP2, SCPEP1, SDCBP, SDHD, SDS, SDSL, SEC11A, SELENOH, SELENOM, SELENOT, SELL, SEM1, SENP6, SEPTIN11, SEPTIN7, SERBP1, SERF2, SERINC1, SERINC3, SERPINA1, SERPINB1, SERPINB6, SERPINB9, SERPING1, SERTAD1, SETD2, SF1, SF3A1, SF3A2, SF3B5, SGK1, SGTB, SH3BGRL, SH3BGRL3, SH3BP2, SHFL, SHISA5, SHLD1, SHTN1, SIGLEC1, SKP1, SLAIN2, SLAMF7, SLC11A1, SLC25A13, SLC25A37, SLC25A5, SLC25A6, SLC2A3, SLC31A1, SLC31A2, SLC38A2, SLC3A2, SLC50A1, SLC7A7, SLCO2B1, SLFN5, SLIRP, SLPI, SMAP2, SMCHD1, SMCO4, SMDT1, SMIM30, SMIM7, SMS, SNAP23, SNRPB2, SNRPC, SNRPD2, SNU13, SNX10, SNX2, SNX3, SNX6, SOCS1, SOCS3, SOD1, SOD2, SP100, SP110, SP140, SPAG9, SPATS2L, SPCS1, SPG21, SPHK1, SPI1, SPINT2, SPN, SPOCK2, SPP1, SPSB3, SPTY2D1, SQSTM1, SREK1IP1, SRGAP2, SRGN, SRI, SRP14, SRSF3, SSR3, SSR4, SSU72, ST13, STAP1, STAT1, STAT2, STAT3, STK17A, STMN1, STOM, STX11, STX12, STX3, STXBP2, SUCLG1, SUMO1, SUMO2, SUMO3, SUPT4H1, SVIL, SYAP1, SYNGR2, SYNRG, SYTL3, TAF10, TAF1D, TAF7, TAGAP, TAGLN2, TANK, TAOK1, TAP1, TAPBP, TAX1BP1, TBC1D4, TBCA, TCEA1, TCEAL4, TCEAL8, TCERG1, TCF7L2, TENT5A, TFEC, TFPT, TFRC, TGFBR2, TGM2, TGOLN2, THEMIS2, THYN1, TIMCC, TIMP1, TIMP2, TKT, TLE5, TLR2, TMBIM4, TMED10, TMED9, TMEM123, TMEM140, TMEM147, TMEM14B, TMEM14C, TMEM176A, TMEM176B, TMEM219, TMEM230, TMEM242, TMEM243, TMEM258, TMEM35B, TMEM59, TMSB10, TMSB4X, TNFAIP2, TNFAIP3, TNFAIP6, TNFRSF14, TNFRSF1B, TNFSF10, TNFSF12, TNFSF13, TNFSF13B, TNFSF14, TNK2, TNNI2, TOM1, TOMM5, TOMM7, TPM3, TPM4, TPR, TPT1, TRAFD1, TRAPPC1, TRAPPC2, TREM2, TRIB1, TRIM22, TRIM25, TRIM38, TRIR, TRMT112, TSC22D3, TSC22D4, TSLIG1, TSPAN3, TSPAN4, TSPO, TTC39B, TUBA1B, TUBB, TUFM, TXN, TXNIP, TYMP, TYROBP, UBA3, UBA52, UBALD2, UBB, UBC, UBE2B, UBE2D3, UBE2E2, UBE2L3, UBE2L6, UBL5, UBTD1, UBXN1, UFC1, UGP2, UIMC1, UPP1, UQCR10, UQCR11, UQCRB, UQCRC1, UQCRH, UQCRQ, USP15, USP18, UVRAG, UXT, VAMP5, VAMP8, VAPA, VAT1, VCAN, VEGFA, VIM, VKORC1, VMO1, VOPP1, VPS28, VPS29, VSIG4, WARS1, WDR83OS, WIPF1, WSB1, XAF1, XRN1, YBX1, YPEL3, YWHAH, YY1, ZBP1, ZC3HAV1, ZEB2, ZFAND5, ZFP36, ZFP36L1, ZFYVE16, ZNF267, ZNF706, ZNFX1, ZNG1B, ZNHIT1, ZNHIT3

Column: media-5.xlsx-bal_Plasmablasts-Unnamed_0
Genes (1284): ABCA13, ABCG1, ABHD5, ABI3, ACER3, ACO1, ACOT7, ACP5, ACTB, ACTG1, ACTR2, ADA2, ADAM17, ADAMTSL4, ADIPOR1, ADISSP, AGR2, AGR3, AGRP, AHSA1, AIF1, AK1, AKAP9, AKR1A1, AKR1B1, ALDH1A1, ALDH2, ALDH3A1, ALDH3B1, ALDOA, ALOX15, ALOX5, ALOX5AP, ANKRD37, ANKRD66, ANP32B, ANP32E, ANXA1, ANXA11, ANXA2, ANXA5, ANXA6, AP2S1, APIP, APLP2, APOBEC3A, APOBEC3G, APOBEC4, APOC1, APOC2, APOE, APPL2, APRT, AQP3, ARF1, ARF4, ARHGAP18, ARHGDIB, ARL3, ARL6IP1, ARL6IP4, ARL6IP5, ARMC3, ARPC1B, ARPC2, ARPC3, ARPC4, ARPC5, ARPC5L, ASAH1, ATF3, ATF4, ATF5, ATP1B1, ATP1B3, ATP2C1, ATP5F1A, ATP5F1E, ATP5IF1, ATP5MC1, ATP5MG, ATP5MJ, ATP5MK, ATP5PF, ATP5PO, ATP6AP1, ATP6AP2, ATP6V0B, ATP6V0C, ATP6V0E1, ATP6V1E1, ATP6V1F, ATXN7L3B, AUP1, AURKAIP1, AXL, AZI2, B2M, B9D1, BAG1, BAIAP2, BASP1, BBC3, BBLN, BCAP31, BCL2A1, BCL2L1, BEX4, BHLHE41, BLNK, BLOC1S1, BLOC1S2, BLVRA, BNIP3L, BOLA3, BRD2, BRI3, BST2, BTF3, BTG2, BUD23, C11orf97, C12orf57, C12orf75, C1QA, C1QB, C1QBP, C1QC, C1orf162, C20orf96, C3AR1, CALM1, CALM2, CALML4, CALR, CAPG, CAPS, CAPSL, CAPZA1, CAPZA2, CARD16, CARHSP1, CARS1, CAST, CAT, CBX1, CBX3, CCDC146, CCDC17, CCDC170, CCDC190, CCDC33, CCDC74B, CCDC78, CCDC88A, CCDC89, CCL18, CCL2, CCL3, CCL3L1, CCL4, CCL4L2, CCL7, CCL8, CCN2, CCND2, CCNI, CCR10, CCT2, CCT6A, CD14, CD151, CD163, CD164, CD24, CD27, CD302, CD320, CD37, CD38, CD44, CD46, CD48, CD52, CD53, CD59, CD63, CD68, CD70, CD74, CD79A, CD81, CD9, CD99, CDC42, CDHR4, CDK2AP2, CDKN1A, CDS1, CEBPB, CELSR1, CENPM, CEP170, CES1, CETN2, CFAP100, CFAP126, CFAP141, CFAP144, CFAP157, CFAP20, CFAP210, CFAP263, CFAP276, CFAP300, CFAP43, CFAP45, CFAP53, CFAP73, CFAP90, CFAP95, CFD, CFL1, CFLAR, CHCHD2, CHMP3, CHMP4A, CHP1, CHPF, CHST9, CHURC1, CIBAR2, CIMAP1B, CIMAP3, CIMIP1, CIMIP2B, CISD1, CKB, CKLF, CKS2, CLDN3, CLDN4, CLEC12A, CLEC2D, CLEC4A, CLEC7A, CLIC1, CLINT1, CLPTM1L, CLTA, CLU, CLXN, CNBP, CNN2, COA6, COMMD6, COMT, COPE, COPS7A, COPS9, COQ4, CORO1A, CORO1C, COTL1, COX4I1, COX5A, COX5B, COX6A1, COX6B1, COX6C, COX7C, COX8A, COXFA4, COXFA4L3, CPE, CPNE5, CPVL, CRELD2, CRIP1, CRTAP, CSNK2B, CST3, CSTA, CSTB, CTNNB1, CTSC, CTSD, CTSL, CTSS, CTSZ, CUTA, CXCL10, CXCL16, CXCL8, CYB5A, CYBA, CYBB, CYC1, CYCS, CYP27A1, CYP4B1, CYSLTR1, CYSTM1, CYTIP, DAB2, DAD1, DAZAP2, DBI, DCPS, DCTN2, DDIT3, DDIT4, DDOST, DDX21, DDX39A, DECR1, DEFB1, DEK, DENND6B, DERL1, DERL3, DHX32, DMAC1, DNAAF1, DNAAF11, DNAAF4, DNAH10, DNAH11, DNAH12, DNAH5, DNAH6, DNAH7, DNAH9, DNAI4, DNAI7, DNAJB1, DNAJB11, DNAJC1, DNAJC15, DNALI1, DNPH1, DOCK8, DOK2, DPEP2, DPYSL2, DRAM2, DRC1, DRC10, DRC11, DRC12, DRC3, DSTN, DTHD1, DUSP1, DUSP14, DUSP5, DUT, DYNC1I2, DYNC2I2, DYNLL1, DYNLRB2, DYNLT1, DYNLT4, DZIP3, EAF2, ECRG4, EDF1, EEF1A1, EEF1B2, EEF1D, EEF1G, EEF2, EFCAB10, EFHC1, EGR1, EHMT1, EIF1, EIF3E, EIF3H, EIF3K, EIF4A2, EIF5A, ELF3, ELL2, ELOB, ELOC, EMD, EML4, ENKUR, EPHX1, EPRS1, ERGIC3, ERH, ERICH3, ERICH5, ERLEC1, ERP29, ESD, ESRRA, ETHE1, EVI2B, EVL, EWSR1, EZR, FABP4, FABP5, FAM216B, FAM229B, FAM81B, FAM89A, FANK1, FAU, FBP1, FCER1G, FCGR1A, FCGR2A, FCGR3A, FCGRT, FDPS, FFAR4, FKBP11, FKBP2, FLNA, FN1, FOLR3, FOS, FOSB, FOXJ1, FPR3, FRG1, FTH1, FTL, FUOM, FXYD3, G0S2, GAA, GADD45B, GADD45GIP1, GAPDH, GBP1, GBP5, GCA, GCHFR, GDF15, GGH, GLDN, GLIPR2, GLUL, GMFG, GMPPB, GNG5, GNL3, GOLGA4, GOLIM4, GON7, GPCPD1, GPD1, GPNMB, GPR65, GPS1, GPSM3, GPX4, GRINA, GRN, GSTA1, GSTA2, GSTO1, GSTP1, GYPC, H1-10, H1-2, H1-3, H1-4, H2AC11, H2AC19, H2AJ, H2AX, H2AZ1, H2AZ2, H3-3B, H4C3, HAGH, HAX1, HCLS1, HCST, HDLBP, HECTD1, HERC5, HERPUD1, HES1, HES4, HEXA, HEXB, HINT1, HLA-A, HLA-C, HLA-DMA, HLA-DMB, HLA-DPA1, HLA-DPB1, HLA-DQA1, HLA-DQA2, HLA-DQB1, HLA-DRA, HLA-DRB1, HLA-DRB5, HLA-E, HM13, HMGA1, HMGB1, HMGB2, HMGB3, HMGN2, HMGN3, HNMT, HNRNPA2B1, HNRNPA3, HNRNPF, HNRNPH1, HOATZ, HSBP1, HSD17B10, HSD17B11, HSD17B13, HSH2D, HSP90AA1, HSP90AB1, HSP90B1, HSPA1A, HSPA1B, HSPA5, HSPA8, HSPD1, HSPE1, HSPH1, HYDIN, HYOU1, IARS1, ID2, IDH2, IDO1, IER2, IER3, IFI27, IFI27L1, IFI27L2, IFI30, IFI35, IFI44L, IFI6, IFIH1, IFIT1, IFIT2, IFIT3, IFITM1, IFITM2, IFITM3, IFT22, IFT27, IFT38, IFT43, IFT57, IGF1, IGFBP2, IGFBP7, IGLL5, IGSF6, IK, IL1RN, IL32, IL4I1, ILF2, INHBA, IQCB1, IQCK, IQUB, IRF1, IRF4, IRF7, ISCA2, ISG15, ISG20, ITGA2, ITGB2, ITM2B, ITM2C, JAML, JCHAIN, JPT1, JPT2, JUN, JUNB, JUND, KCNMA1, KDELR2, KIF21A, KIF9, KLF4, KLF5, KLF6, KRT10, KRT18, KRT19, KRT7, KRT8, KRTCAP2, LAMP1, LAMP2, LAMTOR1, LAMTOR2, LAMTOR4, LAMTOR5, LAP3, LAPTM4A, LAPTM5, LCN2, LDHA, LDLRAD1, LEPROT, LEPROTL1, LGALS1, LGALS3, LGALS3BP, LGMN, LILRB4, LIMA1, LIMD2, LIME1, LIPA, LITAF, LMAN1, LMAN2, LMO7, LPL, LRP1, LRPAP1, LRRC23, LRRC46, LRRC59, LRRFIP1, LRRIQ1, LSM3, LSM6, LSM7, LST1, LTA4H, LY86, LY96, LYZ, LZTFL1, MAFB, MANF, MAP3K19, MARCKS, MARCO, MCEMP1, MCL1, MCM7, MDH1, MDH2, MDK, MEAF6, MEF2C, METTL26, METTL3, MGST2, MGST3, MIF, MKI67, MLEC, MLF1, MME, MNDA, MNS1, MORF4L1, MORN2, MORN5, MRC1, MRPL17, MRPL18, MRPL33, MRPL37, MRPL40, MRPL43, MRPL52, MRPS15, MRPS24, MRPS34, MRPS6, MS4A4A, MS4A6A, MS4A7, MS4A8, MSR1, MT-ATP6, MT-ATP8, MT-CO1, MT-CO2, MT-CO3, MT-CYB, MT-ND2, MT-ND4, MT-ND4L, MT-ND5, MT-ND6, MT1E, MT1X, MT2A, MTCH2, MTHFD2, MTIF3, MTPN, MUC13, MUC16, MUC4, MX1, MX2, MYBL2, MYD88, MYDGF, MYL12A, MYL12B, MYL6, MZB1, MZT2A, N4BP2L2, NAA20, NAP1L1, NAPA, NARF, NASP, NBEA, NCEH1, NCF1, NCF2, NDUFA1, NDUFA11, NDUFA13, NDUFA3, NDUFA7, NDUFAB1, NDUFB1, NDUFB11, NDUFB2, NDUFB7, NDUFB8, NDUFC2, NDUFS6, NDUFS7, NDUFS8, NDUFV1, NDUFV2, NEDD8, NEK11, NENF, NEXN, NFE2L2, NFKB2, NFKBIA, NGDN, NGRN, NHERF1, NHP2, NINJ1, NME2, NME5, NMT1, NOL7, NOP10, NOP53, NOP58, NPC2, NQO1, NRBP1, NSD3, NSUN7, NUCB2, NUCLEOLIN, NUDC, NUP214, NUPR1, NUSAP1, OAS1, OAS2, OASL, OAZ1, OCEL1, ODC1, ODF2L, OLR1, OMG, OPTN, OSCAR, OSTC, P4HB, P4HTM, PABPC1, PARP1, PARP14, PBX1, PCBP2, PCOLCE2, PDAP1, PDCD5, PDE4DIP, PDIA3, PDIA4, PDIA6, PDLIM1, PDLIM4, PDXK, PEBP1, PECAM1, PERP, PET100, PFDN5, PFN2, PGAM1, PGK1, PHF19, PHGDH, PHLDA2, PHLDA3, PIERCE1, PIGR, PILRA, PIM2, PIM3, PLAAT3, PLAAT4, PLAC8, PLBD1, PLCG2, PLD3, PLEKHA5, PLIN2, PLP2, PLPP2, PLPP5, PLSCR1, PLXDC2, PMAIP1, PNPLA6, POLD4, POLR2L, POU2AF1, PPA1, PPARG, PPDPF, PPIA, PPIB, PPIC, PPIL6, PPP1CB, PPP1R15A, PPP1R16A, PPT1, PQBP1, PRDM1, PRDX1, PRDX2, PRDX4, PRDX5, PRDX6, PRELID1, PRKAR1A, PRKCSH, PRMT1, PRMT2, PROM1, PROS1, PRPF38B, PRR13, PRR29, PRRC2B, PSAP, PSMA1, PSMA2, PSMA5, PSMA6, PSMA7, PSMB2, PSMB8, PSMB9, PSMC5, PSMD4, PSMD7, PSME2, PTGES3, PTMS, PTOV1, PTPMT1, PTPN6, PTPRC, PTPRCAP, PTTG1, PTTG1IP, PYCARD, RAB2A, RAB7A, RABAC1, RABGGTB, RABL2B, RAC1, RAC2, RAN, RANBP1, RAP1B, RBBP6, RBIS, RBM17, RBP4, RBPJ, REEP5, RELB, RETN, RGCC, RGS1, RHOB, RIBC1, RNASE1, RNASET2, RNF130, RNF149, RNF213, RNH1, ROMO1, ROPN1L, RPL10, RPL10A, RPL11, RPL12, RPL13, RPL13A, RPL14, RPL15, RPL17, RPL18, RPL21, RPL22, RPL22L1, RPL23, RPL23A, RPL26, RPL27, RPL27A, RPL29, RPL3, RPL31, RPL32, RPL34, RPL35, RPL36, RPL36A, RPL37A, RPL38, RPL39, RPL4, RPL7, RPL7A, RPL9, RPLP0, RPLP2, RPN1, RPN2, RPS10, RPS11, RPS13, RPS14, RPS15, RPS15A, RPS16, RPS17, RPS18, RPS19, RPS2, RPS20, RPS21, RPS23, RPS24, RPS25, RPS26, RPS27, RPS27A, RPS27L, RPS29, RPS5, RPS6, RPS9, RRAD, RRBP1, RRM2, RSAD2, RSL24D1, RSPH1, RSPH9, RTN3, RTN4, RUVBL1, RUVBL2, S100A10, S100A11, S100A13, S100A4, S100A6, S100A8, S100A9, SAA1, SAA2, SAMD9, SAT1, SAXO2, SCD, SCP2, SCPEP1, SDCBP, SDF2L1, SEC11A, SEC11C, SEC13, SEC61A1, SEC61B, SEC61G, SEC62, SECISBP2, SEL1L3, SELENBP1, SELENOK, SELENOP, SELENOS, SELENOW, SEPTIN11, SERP1, SERPINA1, SERPINB1, SERPINB6, SERPING1, SERTAD1, SET, SF3B2, SFT2D1, SGK1, SH3BGRL, SH3BGRL3, SHFL, SHMT2, SIGLEC1, SKA2, SKP1, SLC11A1, SLC15A3, SLC1A5, SLC22A4, SLC25A4, SLC25A5, SLC2A5, SLC34A2, SLC38A2, SLC38A5, SLC3A2, SLC44A4, SLC7A2, SLC7A5, SLC7A7, SLCO2B1, SLIRP, SLPI, SMARCB1, SMC4, SMCHD1, SMCO4, SMIM14, SMIM19, SMIM22, SMIM30, SNRPB2, SNRPC, SNRPD2, SNRPD3, SNRPG, SNTN, SNX10, SNX2, SNX3, SOCS1, SOCS3, SOD1, SOD2, SOX4, SP110, SPA17, SPAG1, SPAG16, SPAG6, SPCS1, SPCS2, SPCS3, SPEF2, SPG21, SPI1, SPINT2, SPMIP6, SPN, SPP1, SQSTM1, SRGN, SRI, SRM, SRP14, SRP54, SRP9, SRPRA, SRPRB, SRSF2, SRSF3, SSB, SSBP4, SSR2, SSR3, SSR4, ST13, STAT1, STAT3, STAU1, STK17A, STK33, STMN1, STOM, STOML2, STT3A, STXBP2, SUB1, SUMO2, SUMO3, SVIL, SYAP1, SYF2, SYNE1, SYNE2, SYNGR2, SYTL1, SYVN1, TACSTD2, TAGLN2, TALDO1, TAOK1, TAP1, TAX1BP1, TBCA, TCEA1, TCEAL4, TCEAL8, TCF7L2, TECR, TEKT1, TENT5C, TFF3, TFRC, TGM2, TGOLN2, THOC7, TIMM17B, TIMP1, TIMP2, TIPE1, TKT, TM9SF2, TMBIM4, TMC5, TMED10, TMED2, TMED9, TMEM123, TMEM14B, TMEM160, TMEM176A, TMEM176B, TMEM190, TMEM208, TMEM212, TMEM219, TMEM231, TMEM258, TMEM35B, TMEM59, TMPO, TMSB10, TMSB4X, TNFAIP3, TNFRSF12A, TNFRSF17, TNFSF10, TNNI2, TOMM5, TOMM7, TOP1, TOR3A, TPI1, TPM4, TPP1, TPPP3, TPT1, TRA2B, TREM1, TREM2, TRIM21, TRIM22, TRIM69, TSPAN1, TSPAN19, TSPAN4, TSPAN6, TSPO, TSTD1, TTC16, TTC3, TTLL10, TUBA1A, TUBA1B, TUBA4A, TUBA4B, TUBB, TUBB4B, TXN, TXNDC11, TXNDC15, TXNDC17, TXNDC5, TXNIP, TYMP, TYMS, TYROBP, UBA52, UBALD2, UBB, UBC, UBE2C, UBE2D2, UBE2J1, UBE2L6, UBL3, UBXN4, UCP2, UFC1, UQCR11, UQCRB, UQCRH, UQCRQ, USP18, USP48, VAMP5, VAMP8, VAPA, VAT1, VCF2, VCP, VIM, VKORC1, VMA21, VMO1, VOPP1, VPS29, VSIG4, VWA3B, WARS1, WBP2, WDR38, WFDC2, XAF1, XBP1, YBX1, YIF1B, YIPF4, YWHAE, YWHAH, ZBP1, ZDHHC1, ZEB2, ZFP36, ZMYND10, ZNF214, ZNF428, ZNF706, ZNHIT1
